Gene lists read by software from the paper's tables and supplementary files (Rummagene). Names were converted to human gene symbols, whatever the organism studied; row order is not kept.

Genes (14): G6PC1, TCF7L2, SIRT1, HNF4A, ENPP1, IRS1, NFE2, IGF2BP2, ESR1, FFAR1, FTO, AGER, PRKAA2, PARP1
Column: fphys-12-699220.nxml--Genes
Caption: bioactive compounds found in foods that show some type of interaction are described in **Table 1**  Genes associated with type 2 diabetes mellitus (T2DM) and respective bioactive compounds found in foods that are capable to change in expressionNFE2L2/NRF2NFE2PRKAA2SIRT1PI3KR1IRS1FFAR1HNF4AENPP1IGF2BP2PARP1SLC2A1SLC2A4PCK1PCK2TCF7L2G6PCESR1AGERNFKB1NFKB2FTO

Paper: PMC8334860
